Paper: PMC12542341
Gene lists read by software from the paper's tables and supplementary files (Rummagene). Names were converted to human gene symbols, whatever the organism studied; row order is not kept.

Column: 13148_2025_1989_MOESM4_ESM.xlsx-Sheet1-Gene_Symbol
Genes (176): GLCCI1, PCDH20, STC1, NXT2, LEPR, SLC39A10, TET2, ABCE1, CRY2, VEZF1, OSBPL1A, TNKS2, CTTNBP2, TWF1, PTER, XPO6, CASP3, SOX5, ACSM2A, ZNF107, NHSL3, SYT2, RIMOC1, G6PD, NPTX1, ZIC2, COG6, CDK17, FGL2, KIAA1549L, AGL, KCNIP3, CD2AP, CAAP1, INTU, ZC3H6, DEK, SIM1, EEIG1, UBE2V2, B4GALT3, SCRN1, PTBP2, CDC42BPB, TMEM243, DAAM1, RAB43, LRRC8A, CBL, UTRN, PDCD4, REEP1, FAM168A, NAB1, NRIP1, ATP8A2, TSHZ1, TMCC1, HIGD1A, PURA, SMIM14, GMEB2, OMG, UBE2E3, ATXN7, FOXP1, SOX6, TOP1, VIM, VAV3, SGIP1, UST, ZBTB20, GJA1, MAPK8, DENND1B, LPP, SLC44A1, ANKRD29, UNC5D, ADAMTS9, RAP2B, CEP135, NFAT5, PDCD10, PAX3, PLCXD3, SESN3, DCUN1D5, FBXO33, GATA6, CUL2, EIF4E, CDK14, PTAR1, KLF11, GCLC, EML4, FOXN2, SNX2, CLCN5, FRMD5, ACTR8, TAGLN2, TCF7L2, SLC25A22, HSP90B1, GPR137C, MYEF2, SULF1, LAPTM4A, HAND1, MEOX2, DPY19L4, SASS6, KAT6A, PPIP5K1, FBXO11, PHAX, IMPG2, C6orf89, PDIK1L, PRKG1, AGO4, SCYL1, ZSWIM6, ANKRD40, RSBN1, CADM2, ZNF281, CPED1, MAP4K3, KIF2A, TOMM40L, WWTR1, SLC10A7, FNDC3A, SPRED1, KLF2, GPD2, RB1CC1, CORO1C, RIMS2, ASH1L, MMD, SOSTDC1, ANKRD11, CNR1, SLC17A6, CLIC5, CHML, IKZF2, MMD2, KLF12, SLC30A4, EYA4, SMIM19, TPPP, GPATCH2, NFATC3, PAX7, PRKAA1, SOS2, FERMT2, ZNF704, UNC119B, NOVA1, AKAP6, ACVR2B, RAB6A, AP1G1, ADAR, RCN2, BDNF, CCDC138, EIF1AX

Column: 13148_2025_1989_MOESM5_ESM.xlsx-Genes_lists-Genes_targets_of_differentially_expressed_miRNAs
Genes (175): PDCD4, RSBN1, PTAR1, PRKAA1, NAB1, SCRN1, ANKRD11, UST, CDC42BPB, TNKS2, CASP3, SPRED1, GMEB2, PLCXD3, FGL2, MMD, MAPK8, LPP, IKZF2, EEIG1, G6PD, SGIP1, NFATC3, KLF12, CLIC5, VAV3, TET2, SASS6, PTER, DENND1B, CBL, UNC5D, STC1, ANKRD40, SULF1, CRY2, SLC44A1, TOMM40L, ABCE1, PAX3, RB1CC1, MAP4K3, CUL2, CHML, SLC17A6, C6orf89, MEOX2, NXT2, TMEM243, GLCCI1, ZC3H6, GPD2, GATA6, PCDH20, B4GALT3, ACSM2A, UBE2V2, CDK17, NPTX1, HIGD1A, LRRC8A, ZNF704, CCDC138, CADM2, TAGLN2, FOXP1, AKAP6, NOVA1, DEK, CAAP1, VIM, MYEF2, XPO6, RAB6A, FNDC3A, KIAA1549L, HSP90B1, ACVR2B, PAX7, KIF2A, LEPR, CPED1, CD2AP, VEZF1, CTTNBP2, ANKRD29, PDIK1L, FERMT2, WWTR1, SOX6, GPATCH2, TSHZ1, GJA1, TMCC1, KLF2, TWF1, OSBPL1A, NHSL3, FOXN2, SESN3, GPR137C, AGL, KCNIP3, PPIP5K1, SOSTDC1, CEP135, PURA, TCF7L2, DCUN1D5, COG6, ZNF281, EIF4E, RAB43, INTU, SMIM14, TOP1, UTRN, HAND1, KAT6A, RIMS2, GCLC, SLC10A7, ASH1L, FBXO11, ATXN7, LAPTM4A, PRKG1, CDK14, SNX2, SLC39A10, FBXO33, ZBTB20, FRMD5, ADAMTS9, SLC25A22, ATP8A2, FAM168A, IMPG2, RAP2B, EYA4, TPPP, DAAM1, CLCN5, ZIC2, PHAX, UNC119B, KLF11, CNR1, SIM1, NRIP1, BDNF, RCN2, PDCD10, MMD2, EML4, SCYL1, ADAR, SOS2, SOX5, PTBP2, UBE2E3, ACTR8, SLC30A4, DPY19L4, EIF1AX, ZNF107, OMG, SYT2, SMIM19, RIMOC1, AP1G1, NFAT5, CORO1C, REEP1, ZSWIM6

Column: 13148_2025_1989_MOESM5_ESM.xlsx-Genes_lists-Differentially_Methylated_Genes_targets_of_differentially_expressed_miRNAs
Genes (105): FRMD5, SASS6, GATA6, NRIP1, SULF1, NHSL3, TOP1, TCF7L2, LRRC8A, INTU, LPP, SCRN1, FNDC3A, KAT6A, SOX6, ATXN7, CDK14, ATP8A2, KIAA1549L, SLC10A7, SLC39A10, GLCCI1, UTRN, GPD2, CLIC5, VIM, PURA, KIF2A, AP1G1, BDNF, SLC17A6, PTER, SGIP1, NAB1, ACVR2B, KLF12, ZNF704, SOX5, TPPP, EYA4, CLCN5, GCLC, PRKG1, C6orf89, LEPR, ANKRD40, CORO1C, NFAT5, SOSTDC1, ZBTB20, XPO6, GMEB2, NOVA1, WWTR1, PTBP2, DENND1B, EML4, G6PD, ADAMTS9, AKAP6, EEIG1, GJA1, ACTR8, IKZF2, GPATCH2, SIM1, DAAM1, FAM168A, CPED1, MAPK8, PDCD10, UBE2E3, MAP4K3, SMIM19, PLCXD3, TMCC1, FOXP1, SLC44A1, CDC42BPB, ANKRD11, FERMT2, CADM2, TSHZ1, AGL, ASH1L, TET2, VAV3, PAX7, ZSWIM6, SLC25A22, UNC5D, CTTNBP2, RIMS2, KCNIP3, COG6, UST, FBXO11, CNR1, MYEF2, ZC3H6, DPY19L4, FOXN2, SYT2, TNKS2, CUL2
